Gene lists read by software from the paper's tables and supplementary files (Rummagene). Names were converted to human gene symbols, whatever the organism studied; row order is not kept.

Genes (6): GPC3 BSG CD276 KLRK1 EGFR ERBB2
Column: fonc-11-673276.nxml--Target_Ag
Caption: of CAR-NK cells in manufacture of “off-the-shelf” anti-tumor immunotherapeutic products ( Tables 1 and **2**)  Overview of in vivo studies based on CAR-NK cell therapy for solid tumorsEpCAMGPC3αFRNKG2DEGFRCD147HER2Robo1B7-H3EGFRvIIIHER 2

Paper: PMC8223062
